Paper: PMC10538522
Source: Rummagene, which extracts columns of genes from supplementary tables. Genes are given as human symbols even where the study used another organism, and not in the table's order.

Column: v1.xml-Table_1-Gene
Genes (5): MUC5B DSP TOLLIP AKAP13 TERT
